Paper: PMC9603499
Source: Rummagene, which extracts columns of genes from supplementary tables. Genes are given as human symbols even where the study used another organism, and not in the table's order.

Column: spectrum.02307-22-s0001.xlsx-proteinGroups-Unnamed_4
Genes (234): ABCF1 ABCF2 ABI1 ACTB ADD3 AHNAK AIMP1 ANKRD17 AP2B1 AP2M1 AP2S1 AP3B1 AP3M1 AP3S1 ARF6 ARGLU1 ARPC1B ARPC4 ARPIN ASPH ATAD3A ATP5F1B ATP5F1C B3GALT6 BANF1 BAZ1A BUB3 BUD31 C11orf98 C18orf21 CAV1 CAVIN2 CDC26 CDC42 CDC42BPA CDC5L CDK1 CDK12 CDK13 CDK2AP1 CFAP20 CHAF1B CHERP CKAP5 CNP CORO1C CREB1 CSNK1A1 CSNK1D DDX10 DDX17 DDX18 DDX24 DHX29 DLG5 DNAJA2 DNAJC9 DNTTIP2 DRG1 DSG2 DTD1 EDF1 EEF1A1 EEF1E1 EEFSEC EIF1AX EIF2A EIF2B1 EIF2S1 EIF2S3 EIF4A1 ELOC ELOF1 ERH ESF1 EXPH5 FABP5 FAM32A FAU FEN1 FGF2 FLNA FRMD5 FTSJ3 G3BP1 GAPDH GLIPR2 GTF2B GUF1 H1-0 H2AZ2 HACD3 HLTF HMGA1 HNRNPK HSP90AB1 HSPA8 IFRD1 IGFBP3 IQGAP1 KIF23 KIF3B KNOP1 KRT5 LAMB1 LAMC2 LARP4 LDHA LIMS1 LTV1 MAP1B MAP1S MARK2 MECP2 METAP2 MIB1 MOGS MORF4L2 MRPL16 MRPL34 MRPS25 MSN MTDH NEMF NIFK NME1 NMNAT1 NOC3L NOL10 NOP58 NPAT NPM1 NUMA1 NUMBL OTUD6B PCLAF PHC2 PHLDA2 PLEKHA5 PLEKHF1 PLEKHO1 PNN PPIH PPP2R1A PRMT5 PRPF8 PYM1 RACGAP1 RACK1 RAN RBBP6 RBIS RBM39 REEP3 RFC1 RFC4 RIOK2 RPL10 RPL11 RPL12 RPL18 RPL23 RPL26L1 RPL27A RPL28 RPL6 RPN1 RPS11 RPS15 RPS19 RPS25 RPS27 RPS27L RPS28 RPS3 RPS3A RPS7 RPS8 RRP1 RSBN1L RSL24D1 RTF2 S100A10 SAMD9 SEC61B SEC63 SELENOH SERPINE2 SFPQ SIN3A SLX9 SMARCC1 SMARCE1 SMC2 SNRPD2 SNRPD3 SNW1 SPATS2L SRFBP1 SRP14 SRP19 SRP9 SRPK1 SRRM1 TCEA1 TCEA3 TERF2 TERF2IP TFAM THOC5 THOC7 TIMP3 TMEM109 TRMT112 TUSC3 TWF1 UBL5 UFM1 UQCC5 UQCR10 USP39 UTP15 UTP3 VARS1 VDAC2 WBP11 YWHAB YWHAQ YWHAZ ZC3H15 ZFP2 ZNF281 ZNF706 ZNF787
